Paper: PMC5225752
Source: Rummagene, which extracts columns of genes from supplementary tables. Genes are given as human symbols even where the study used another organism, and not in the table's order.

Column: v1.xml-Table_1-Cases_used_to_identify
Genes (13): FAN1, ATM, PAX5, PALB2, GATA2, RECQL, MAX, BRIP1, HABP2, BAP1, REST, XRCC2, TERT
